Paper: PMC9634762
Gene lists read by software from the paper's tables and supplementary files (Rummagene). Names were converted to human gene symbols, whatever the organism studied; row order is not kept.

Column: JCTH-10-1050-s002.docx-0-Gene
Caption: AKT1, IL6, JUN, IL10, TP53, CASP3, and TNF-α were highly connected in the network (**Supplementary Table 2**)  Hub genes  Click here for additional data file
Genes (6): AKT1, CASP3, IL10, IL6, JUN, TP53

Column: JCTH-10-1050-s003.docx-0-Gene
Caption: significant at p<0.05, p<0.01, p<0.001, and p<0.001. Additional materials and methods were described in **Supplementary File 1**  Supplementary methods  Click here for additional data file
Genes (7): CD36, DGAT1, FABP1, GAPDH, HMGCR, IL10, IL6
